Paper: PMC3472926
Gene lists read by software from the paper's tables and supplementary files (Rummagene). Names were converted to human gene symbols, whatever the organism studied; row order is not kept.

Column: mv-v18-2420.nxml--Gene_symbol; mv-v18-2420.pdf-6-Gene_symbol
Caption: descriptions for some of the key genes shown are presented in Table 4 and **Table 5**  Down -Regulated Genes in post HMGA2 silenced in Y79 cells (cDNA microarray analysis)FSCN1STAMBPPDCD11GTSE1HMGB1CDK6CNDP2SNAI1TCF4FGFRL1CSKMKI67CDC25BE2F4TP53I11ABL1RAB22AMYCCRKMYBL2ELK1BCRTP53INP2MEN1
Genes (24): CDC25B, BCR, TCF4, PDCD11, STAMBP, ELK1, E2F4, CRK, GTSE1, SNAI1, CNDP2, TP53INP2, CSK, FGFRL1, MYC, MEN1, RAB22A, MKI67, CDK6, TP53I11, FSCN1, HMGB1, ABL1, MYBL2

Column: mv-v18-2420.pdf-5-Unnamed_2
Genes (20): CDH1, CASP8, FOS, MMP10, AGGF1, KRT19, MDM2, TGFB3, DRAM1, RB1, ETS1, CDKN1A, IGFBP1, CAV2, NUPR1, MMP2, BIK, ATF3, JUN, LGALS7
